Paper: PMC8338761 (part 2 of 4)
Gene lists read by software from the paper's tables and supplementary files (Rummagene). Names were converted to human gene symbols, whatever the organism studied; row order is not kept.

Column: NIHMS1703002-supplement-Supplementary_Tables.xlsx-Table_S5-Unnamed_83
Caption: clinically and histopathologically unremarkable donors of both sexes across fetal development (Fig. 1b and **Supplementary Tables 1**)
Genes (17): SUCLG1, UBASH3B, EIF2AK1, H3C3, SERINC3, SOD1, NEO1, NFATC3, PCDHGB1, RPL3, UROS, PAN3, CENPI, CTSA, PDIA5, CALCA, CUL7

Column: NIHMS1703002-supplement-Supplementary_Tables.xlsx-Table_S5-Unnamed_84
Caption: clinically and histopathologically unremarkable donors of both sexes across fetal development (Fig. 1b and **Supplementary Tables 1**)
Genes (17): GXYLT2, UTP18, ASTE1, ZNF726, TACC2, TPCN1, ZNF418, PFAS, C2CD3, UCP2, ERBB2, CPAP, MCF2L2, BTF3, NDE1, PRDX3, IFT140

Column: NIHMS1703002-supplement-Supplementary_Tables.xlsx-Table_S5-Unnamed_85
Caption: clinically and histopathologically unremarkable donors of both sexes across fetal development (Fig. 1b and **Supplementary Tables 1**)
Genes (16): ADAM17, POLR2G, FANCA, CLK2, MICAL1, ATP6V1C2, WDR33, DNTTIP2, HNRNPK, CTTNBP2, RASA4, PUM2, CDK1, SBK1, ACAT1, AMPD2

Column: NIHMS1703002-supplement-Supplementary_Tables.xlsx-Table_S5-Unnamed_86
Caption: clinically and histopathologically unremarkable donors of both sexes across fetal development (Fig. 1b and **Supplementary Tables 1**)
Genes (17): PRKAR2B, PFKP, SMC5, SHMT1, APMAP, MOB1A, PLD3, NBPF1, RASA4B, SRSF3, MYC, CARM1, B4GALNT3, HSP90AA1, RTN1, SNF8, WWC1

Column: NIHMS1703002-supplement-Supplementary_Tables.xlsx-Table_S5-Unnamed_87
Caption: clinically and histopathologically unremarkable donors of both sexes across fetal development (Fig. 1b and **Supplementary Tables 1**)
Genes (15): FRMPD1, ZNF135, CKLF, TMEM147, FUZ, SPG21, NDUFA8, ARHGAP32, RGP1, ELP2, CHRDL1, BARHL2, ARHGAP19, RSL1D1, ARL8A

Column: NIHMS1703002-supplement-Supplementary_Tables.xlsx-Table_S5-Unnamed_88
Caption: clinically and histopathologically unremarkable donors of both sexes across fetal development (Fig. 1b and **Supplementary Tables 1**)
Genes (15): LAPTM4A, NOMO1, CLASP1, SPA17, STAT1, MAZ, B4GALT5, ZNF207, FOXM1, EIF3CL, PSMB3, SLFN11, ANLN, SERINC2, LRRC4B

Column: NIHMS1703002-supplement-Supplementary_Tables.xlsx-Table_S5-Unnamed_89
Caption: clinically and histopathologically unremarkable donors of both sexes across fetal development (Fig. 1b and **Supplementary Tables 1**)
Genes (16): R3HDM1, QTRT1, EIF3C, OXCT1, LASP1, SKI, DPF2, HNRNPF, HDAC2, COCH, SRSF5, FLT4, CKAP2, PDE2A, ZNF816, DDX24

Column: NIHMS1703002-supplement-Supplementary_Tables.xlsx-Table_S5-Unnamed_90
Caption: clinically and histopathologically unremarkable donors of both sexes across fetal development (Fig. 1b and **Supplementary Tables 1**)
Genes (16): GTF2F1, CDC5L, ITGA6, FOCAD, SMARCA2, HEG1, TSPAN13, KCNK9, MARF1, GABARAP, MATK, MAPT, CA14, HDAC6, PCDHGA8, TUBB6

Column: NIHMS1703002-supplement-Supplementary_Tables.xlsx-Table_S5-Unnamed_91
Caption: clinically and histopathologically unremarkable donors of both sexes across fetal development (Fig. 1b and **Supplementary Tables 1**)
Genes (16): GAB1, TDP1, FAT1, PNISR, RNASEH2A, CRLF1, FH, PJA1, CTCF, H3C8, DAPK1, NCAM1, ST13, HK2, TSPAN7, NSF

Column: NIHMS1703002-supplement-Supplementary_Tables.xlsx-Table_S5-Unnamed_92
Caption: clinically and histopathologically unremarkable donors of both sexes across fetal development (Fig. 1b and **Supplementary Tables 1**)
Genes (16): FAM177A1, DYNC2H1, HEATR5A, GRB14, FLRT2, CDYL, LY6E, BCKDHA, NLGN2, C2CD2L, GABRD, EIF4E, RAB1B, STIL, CPSF7, IDH2

Column: NIHMS1703002-supplement-Supplementary_Tables.xlsx-Table_S5-Unnamed_93
Caption: clinically and histopathologically unremarkable donors of both sexes across fetal development (Fig. 1b and **Supplementary Tables 1**)
Genes (14): SPCS1, TAGLN3, ZNF460, RND3, ERCC3, MTHFD1, RAB3A, CAMSAP2, TRMT112, FADS3, CKB, TCEAL9, SNURF, AHI1

Column: NIHMS1703002-supplement-Supplementary_Tables.xlsx-Table_S5-Unnamed_94
Caption: clinically and histopathologically unremarkable donors of both sexes across fetal development (Fig. 1b and **Supplementary Tables 1**)
Genes (13): SFT2D2, BPGM, PRPH, NOA1, MRAS, CRNKL1, DOCK7, LUC7L2, MIA2, DMTN, ZNF804A, MYBL2, H4C12

Column: NIHMS1703002-supplement-Supplementary_Tables.xlsx-Table_S5-Unnamed_95
Caption: clinically and histopathologically unremarkable donors of both sexes across fetal development (Fig. 1b and **Supplementary Tables 1**)
Genes (14): MYO18A, DHFR, SEC31A, LATS1, NDUFA7, NBPF15, PSEN2, PODN, ZNF462, SNAP91, ATP6V0B, PDCD6IP, U2AF1, ESYT1

Column: NIHMS1703002-supplement-Supplementary_Tables.xlsx-Table_S5-Unnamed_96
Caption: clinically and histopathologically unremarkable donors of both sexes across fetal development (Fig. 1b and **Supplementary Tables 1**)
Genes (14): CPEB3, UGT8, HSF1, PRDM2, IDH3A, SCD5, NUP93, CDK5RAP2, CDH7, ACTC1, LUC7L3, CTTNBP2NL, TAF7, GFPT1

Column: NIHMS1703002-supplement-Supplementary_Tables.xlsx-Table_S5-Unnamed_97
Caption: clinically and histopathologically unremarkable donors of both sexes across fetal development (Fig. 1b and **Supplementary Tables 1**)
Genes (14): FANCG, MCM2, ASCC1, SP5, SLC39A7, PCDHGC3, PHC2, LMAN2, GPBP1L1, STAT3, UBALD2, UIMC1, ASIC2, CCDC40

Column: NIHMS1703002-supplement-Supplementary_Tables.xlsx-Table_S5-Unnamed_98
Caption: clinically and histopathologically unremarkable donors of both sexes across fetal development (Fig. 1b and **Supplementary Tables 1**)
Genes (13): MTHFD2, NDUFB11, CPEB4, NUTF2, ADAMTS3, KHDC4, DNAJC5, NRN1, H2AC25, SF3B4, CADM2, GPS1, SETD5

Column: NIHMS1703002-supplement-Supplementary_Tables.xlsx-Table_S5-Unnamed_99
Caption: clinically and histopathologically unremarkable donors of both sexes across fetal development (Fig. 1b and **Supplementary Tables 1**)
Genes (14): COL21A1, EZH2, AZIN1, CACNA1E, PPP3R1, IK, TP53I13, METTL17, EIF2B3, ABCD4, BSG, ZBTB20, MGAT5, STAT5B

Column: NIHMS1703002-supplement-Supplementary_Tables.xlsx-Table_S5-Unnamed_100
Caption: clinically and histopathologically unremarkable donors of both sexes across fetal development (Fig. 1b and **Supplementary Tables 1**)
Genes (14): NAB1, DGUOK, PCDH15, ID2, PCDHGA11, MAST4, SSNA1, TUBB4B, THRAP3, DDX11, MAD2L1, TM9SF4, ACTA2, MPHOSPH8

Column: NIHMS1703002-supplement-Supplementary_Tables.xlsx-Table_S5-Unnamed_101
Caption: clinically and histopathologically unremarkable donors of both sexes across fetal development (Fig. 1b and **Supplementary Tables 1**)
Genes (13): PSMD6, EAPP, TBC1D17, PCLO, MIS18BP1, FGFR1, AAAS, RPS29, NME1, GSK3B, PITPNM1, LAMA1, ARAP2

Column: NIHMS1703002-supplement-Supplementary_Tables.xlsx-Table_S5-Unnamed_102
Caption: clinically and histopathologically unremarkable donors of both sexes across fetal development (Fig. 1b and **Supplementary Tables 1**)
Genes (14): TMOD2, FIBP, RYK, ARPC5L, VPS39, ITGA7, CORO2B, IFT172, PPP4R2, ZDHHC9, UBE2S, PDK2, EXOSC8, YKT6

Column: NIHMS1703002-supplement-Supplementary_Tables.xlsx-Table_S5-Unnamed_103
Caption: clinically and histopathologically unremarkable donors of both sexes across fetal development (Fig. 1b and **Supplementary Tables 1**)
Genes (14): GON4L, RIMS1, EFNB1, SYNJ1, GTF3C3, RNF220, COL9A1, CACNG2, YWHAB, FIG4, TSPYL4, LYPLA2, ARHGEF2, MARK4

Column: NIHMS1703002-supplement-Supplementary_Tables.xlsx-Table_S5-Unnamed_104
Caption: clinically and histopathologically unremarkable donors of both sexes across fetal development (Fig. 1b and **Supplementary Tables 1**)
Genes (13): TUB, MSH6, RPL18, LRP1, CD63, RASA1, RBM12, DVL2, LAP3, ISCU, PABPC1, KCTD2, FTSJ3

Column: NIHMS1703002-supplement-Supplementary_Tables.xlsx-Table_S5-Unnamed_105
Caption: clinically and histopathologically unremarkable donors of both sexes across fetal development (Fig. 1b and **Supplementary Tables 1**)
Genes (14): NUP37, PRRC1, ARRDC3, RASSF4, HYDIN, PCID2, MSL1, RRAGA, USO1, TUBA8, DNMT1, PPARGC1A, SPTBN1, GNAS

Column: NIHMS1703002-supplement-Supplementary_Tables.xlsx-Table_S5-Unnamed_106
Caption: clinically and histopathologically unremarkable donors of both sexes across fetal development (Fig. 1b and **Supplementary Tables 1**)
Genes (14): BMP7, AKAP13, CCDC66, ERCC1, LIG4, SYT11, CORO1A, CRYBG3, ENAH, TRPC4AP, ADGRA3, HNRNPA1L2, PCDHGB7, H1-10

Column: NIHMS1703002-supplement-Supplementary_Tables.xlsx-Table_S5-Unnamed_107
Caption: clinically and histopathologically unremarkable donors of both sexes across fetal development (Fig. 1b and **Supplementary Tables 1**)
Genes (14): CEP135, APP, NPIPA5, TGIF1, PDS5B, NKAIN1, RNASEH2B, SP4, PTPRE, TAF6, PELI2, TEKT2, MAGEE1, PLEKHD1

Column: NIHMS1703002-supplement-Supplementary_Tables.xlsx-Table_S5-Unnamed_108
Caption: clinically and histopathologically unremarkable donors of both sexes across fetal development (Fig. 1b and **Supplementary Tables 1**)
Genes (13): RNF146, MEF2A, ATP6V0C, ERCC8, TRO, CIP2A, PDE4B, JMJD1C, RAP1GAP, NUP50, CCER2, FREM2, ZDHHC22

Column: NIHMS1703002-supplement-Supplementary_Tables.xlsx-Table_S5-Unnamed_109
Caption: clinically and histopathologically unremarkable donors of both sexes across fetal development (Fig. 1b and **Supplementary Tables 1**)
Genes (13): RFX5, NET1, CPNE9, FPGS, ATP6V1G1, MDC1, UBXN4, SLC1A4, XAB2, SRSF1, PRKRA, SESTD1, APLP2

Column: NIHMS1703002-supplement-Supplementary_Tables.xlsx-Table_S5-Unnamed_110
Caption: clinically and histopathologically unremarkable donors of both sexes across fetal development (Fig. 1b and **Supplementary Tables 1**)
Genes (13): TRIM33, SCN8A, SYT5, ALG8, UNC13B, FAT3, VPS16, KIAA0513, SLC71A1, LARS1, ACTG1, ETFA, MAGED1

Column: NIHMS1703002-supplement-Supplementary_Tables.xlsx-Table_S5-Unnamed_111
Caption: clinically and histopathologically unremarkable donors of both sexes across fetal development (Fig. 1b and **Supplementary Tables 1**)
Genes (13): HIPK1, NR1D1, CFAP298, CDK5R1, SMC3, SUMO2, AURKB, GPAM, DSG2, KDM1A, SAMD3, EIF4ENIF1, NR2C1

Column: NIHMS1703002-supplement-Supplementary_Tables.xlsx-Table_S5-Unnamed_112
Caption: clinically and histopathologically unremarkable donors of both sexes across fetal development (Fig. 1b and **Supplementary Tables 1**)
Genes (12): SMC1A, L1CAM, SSR4, TIMM23, BTBD6, KCNRG, PCDHGA1, GRM1, ITPR3, MYO9A, WSB1, TPD52L1

Column: NIHMS1703002-supplement-Supplementary_Tables.xlsx-Table_S5-Unnamed_113
Caption: clinically and histopathologically unremarkable donors of both sexes across fetal development (Fig. 1b and **Supplementary Tables 1**)
Genes (13): SNRPE, CHD2, FAM149A, BABAM1, RASGRP2, SNRNP200, HNRNPM, REC8, NRXN2, RAD51C, PDE9A, TGFBI, DENND5B

Column: NIHMS1703002-supplement-Supplementary_Tables.xlsx-Table_S5-Unnamed_114
Caption: clinically and histopathologically unremarkable donors of both sexes across fetal development (Fig. 1b and **Supplementary Tables 1**)
Genes (13): SNCAIP, MKKS, PPP1R9B, BRIP1, RGS17, ZRANB2, RTCB, IGBP1, STRIP2, FRMD4A, FTH1, SLC16A2, RAB5C

Column: NIHMS1703002-supplement-Supplementary_Tables.xlsx-Table_S5-Unnamed_115
Caption: clinically and histopathologically unremarkable donors of both sexes across fetal development (Fig. 1b and **Supplementary Tables 1**)
Genes (12): NDUFS1, TIAM1, SLC37A1, FXR2, DSN1, KARS1, LPL, RBM25, MSX1, H4C11, ZBTB10, SRD5A1

Column: NIHMS1703002-supplement-Supplementary_Tables.xlsx-Table_S5-Unnamed_116
Caption: clinically and histopathologically unremarkable donors of both sexes across fetal development (Fig. 1b and **Supplementary Tables 1**)
Genes (13): ZNF302, ARFGEF2, UBE2R2, CCNB1IP1, SHISA5, DSCAML1, NRXN3, VASH2, GPCPD1, NMU, MED13L, JAM3, MNAT1

Column: NIHMS1703002-supplement-Supplementary_Tables.xlsx-Table_S5-Unnamed_117
Caption: clinically and histopathologically unremarkable donors of both sexes across fetal development (Fig. 1b and **Supplementary Tables 1**)
Genes (13): TUBB2A, PLXNA1, MYCN, ARID4B, CBX5, UHRF1, UBE2A, SPTBN2, CDON, LDHB, CLCN3, PCDHA6, EMP3

Column: NIHMS1703002-supplement-Supplementary_Tables.xlsx-Table_S5-Unnamed_118
Caption: clinically and histopathologically unremarkable donors of both sexes across fetal development (Fig. 1b and **Supplementary Tables 1**)
Genes (13): SH3BP4, ELMO1, SYPL1, PRKCE, PHACTR1, RPS27, CCT4, RCC1L, VPS37B, EP400, JAG1, CNTROB, RABGAP1

Column: NIHMS1703002-supplement-Supplementary_Tables.xlsx-Table_S5-Unnamed_119
Caption: clinically and histopathologically unremarkable donors of both sexes across fetal development (Fig. 1b and **Supplementary Tables 1**)
Genes (12): CPLX2, PLXNA3, CASC3, CCNA1, ZFC3H1, USP13, PHPT1, CDKN3, WDR82, TUBA1C, WDR47, WDTC1

Column: NIHMS1703002-supplement-Supplementary_Tables.xlsx-Table_S5-Unnamed_120
Caption: clinically and histopathologically unremarkable donors of both sexes across fetal development (Fig. 1b and **Supplementary Tables 1**)
Genes (13): CDK9, ABTB3, UPF1, PPFIA2, SFRP2, TOMM22, HDGFL3, MFSD6, TUBA4A, UGGT2, SOX5, E2F7, SPATA20

Column: NIHMS1703002-supplement-Supplementary_Tables.xlsx-Table_S5-Unnamed_121
Caption: clinically and histopathologically unremarkable donors of both sexes across fetal development (Fig. 1b and **Supplementary Tables 1**)
Genes (13): TUBA1A, PASK, GALC, MACROH2A1, MID1, IPO9, NFU1, KCNN2, HECTD4, MTCH1, NT5DC1, ACKR3, SLC35F3

Column: NIHMS1703002-supplement-Supplementary_Tables.xlsx-Table_S5-Unnamed_122
Caption: clinically and histopathologically unremarkable donors of both sexes across fetal development (Fig. 1b and **Supplementary Tables 1**)
Genes (13): MCM5, TRIO, PIP5K1A, IFITM3, CSNK2B, PARL, VPS13B, DLG2, SNX29, SOBP, YY1, FDFT1, CLEC18B

Column: NIHMS1703002-supplement-Supplementary_Tables.xlsx-Table_S5-Unnamed_123
Caption: clinically and histopathologically unremarkable donors of both sexes across fetal development (Fig. 1b and **Supplementary Tables 1**)
Genes (12): RFC5, NEXN, RHOC, LIN7C, PDLIM3, PCNX4, PFKL, SENP7, LMTK2, TMEM259, FKBP3, MCUB

Column: NIHMS1703002-supplement-Supplementary_Tables.xlsx-Table_S5-Unnamed_124
Caption: clinically and histopathologically unremarkable donors of both sexes across fetal development (Fig. 1b and **Supplementary Tables 1**)
Genes (13): RPS6KA3, PSMC3IP, GAPDH, GRIN1, XPO6, AP2S1, DPYSL2, PHF20L1, PLXNA2, ANG, PROCR, CDC42BPB, NBPF10

Column: NIHMS1703002-supplement-Supplementary_Tables.xlsx-Table_S5-Unnamed_125
Caption: clinically and histopathologically unremarkable donors of both sexes across fetal development (Fig. 1b and **Supplementary Tables 1**)
Genes (13): CKMT1B, DIS3L, SLK, ALDH3A2, ABHD12, NPS, SPART, USP11, NUP205, MYT1L, MAP3K5, CPLX3, WDR11

Column: NIHMS1703002-supplement-Supplementary_Tables.xlsx-Table_S5-Unnamed_126
Caption: clinically and histopathologically unremarkable donors of both sexes across fetal development (Fig. 1b and **Supplementary Tables 1**)
Genes (12): PSPC1, PPP2R2C, CALU, HMGA1, NIPAL2, FBXO7, CFAP126, NFE2L1, SCO2, KCNQ3, RBMX, PIP4K2B

Column: NIHMS1703002-supplement-Supplementary_Tables.xlsx-Table_S5-Unnamed_127
Caption: clinically and histopathologically unremarkable donors of both sexes across fetal development (Fig. 1b and **Supplementary Tables 1**)
Genes (11): NCK2, LHX1, ARHGAP20, NRCAM, SGIP1, ALDH1A3, ATG3, EPHB1, CS, GRIN2C, GPALPP1

Column: NIHMS1703002-supplement-Supplementary_Tables.xlsx-Table_S5-Unnamed_128
Caption: clinically and histopathologically unremarkable donors of both sexes across fetal development (Fig. 1b and **Supplementary Tables 1**)
Genes (10): BCL7A, TPGS2, USP5, CACNA2D1, AFDN, PAM, CPT1C, CDK5, KAT5, NUDT5

Column: NIHMS1703002-supplement-Supplementary_Tables.xlsx-Table_S5-Unnamed_129
Caption: clinically and histopathologically unremarkable donors of both sexes across fetal development (Fig. 1b and **Supplementary Tables 1**)
Genes (11): EMC7, PHYH, NLGN3, ITGB1, CHCHD10, GLI2, PI4KA, TNFRSF21, MANF, CLU, IDH1

Column: NIHMS1703002-supplement-Supplementary_Tables.xlsx-Table_S5-Unnamed_130
Caption: clinically and histopathologically unremarkable donors of both sexes across fetal development (Fig. 1b and **Supplementary Tables 1**)
Genes (11): NUDT14, NCALD, RBM4B, FAM234B, HMGN3, PRR11, KDELR1, FBXL19, SPG7, VAPA, TMEM132C

Column: NIHMS1703002-supplement-Supplementary_Tables.xlsx-Table_S5-Unnamed_131
Caption: clinically and histopathologically unremarkable donors of both sexes across fetal development (Fig. 1b and **Supplementary Tables 1**)
Genes (11): SSB, SSU72, UBE2I, DPM1, INSYN1, ZNF608, TRIM2, EPB41L1, CLASRP, SOX4, POLE4

Column: NIHMS1703002-supplement-Supplementary_Tables.xlsx-Table_S5-Unnamed_132
Caption: clinically and histopathologically unremarkable donors of both sexes across fetal development (Fig. 1b and **Supplementary Tables 1**)
Genes (12): MMS19, SKOR2, OXA1L, DTYMK, APRT, TADA1, ACTB, FMNL2, KIAA0319, RNF175, SLAIN1, MRPS27

Column: NIHMS1703002-supplement-Supplementary_Tables.xlsx-Table_S5-Unnamed_133
Caption: clinically and histopathologically unremarkable donors of both sexes across fetal development (Fig. 1b and **Supplementary Tables 1**)
Genes (12): PIGF, PTPRK, EPAS1, VRK1, RIPOR1, RNF40, GINS2, PNRC2, COX6C, ENTPD3, CDH3, FAM120B

Column: NIHMS1703002-supplement-Supplementary_Tables.xlsx-Table_S5-Unnamed_134
Caption: clinically and histopathologically unremarkable donors of both sexes across fetal development (Fig. 1b and **Supplementary Tables 1**)
Genes (12): PKIA, SS18, FANCF, GPAT4, TMEM237, PNRC1, TNIK, DEPTOR, FNDC4, PAICS, APBA1, CHAF1B

Column: NIHMS1703002-supplement-Supplementary_Tables.xlsx-Table_S5-Unnamed_135
Caption: clinically and histopathologically unremarkable donors of both sexes across fetal development (Fig. 1b and **Supplementary Tables 1**)
Genes (11): DCXR, PTPRA, AREL1, KIF20B, RPL36AL, ATRX, TP53BP1, TRIM8, WAC, NBPF14, CECR2

Column: NIHMS1703002-supplement-Supplementary_Tables.xlsx-Table_S5-Unnamed_136
Caption: clinically and histopathologically unremarkable donors of both sexes across fetal development (Fig. 1b and **Supplementary Tables 1**)
Genes (11): DYNC1LI2, AGGF1, SRI, SASH1, KCNB1, ARNT, PSME1, PSMB6, REV3L, MND1, BCAT1

Column: NIHMS1703002-supplement-Supplementary_Tables.xlsx-Table_S5-Unnamed_137
Caption: clinically and histopathologically unremarkable donors of both sexes across fetal development (Fig. 1b and **Supplementary Tables 1**)
Genes (12): CTNND1, SEL1L, ZNG1B, BMP5, MGRN1, SUPT16H, MAP2K1, SMN1, EMD, PARVB, INSIG1, NUP107

Column: NIHMS1703002-supplement-Supplementary_Tables.xlsx-Table_S5-Unnamed_138
Caption: clinically and histopathologically unremarkable donors of both sexes across fetal development (Fig. 1b and **Supplementary Tables 1**)
Genes (12): SRPK2, RBMS3, SUPT4H1, RNF19B, DDX42, COA3, NELL2, RAD54L, AMT, CDC34, ZNF124, IFI27L1

Column: NIHMS1703002-supplement-Supplementary_Tables.xlsx-Table_S5-Unnamed_139
Caption: clinically and histopathologically unremarkable donors of both sexes across fetal development (Fig. 1b and **Supplementary Tables 1**)
Genes (12): IFT52, CRIP1, CPT1A, DIP2C, BOD1, CELF4, AFAP1, EPHX2, SNX10, IMP4, GNG5, VAV2

Column: NIHMS1703002-supplement-Supplementary_Tables.xlsx-Table_S5-Unnamed_140
Caption: clinically and histopathologically unremarkable donors of both sexes across fetal development (Fig. 1b and **Supplementary Tables 1**)
Genes (9): TTR, SLF1, C12orf57, COPS7A, CDH4, SMN2, IQGAP3, FHL1, DPF1

Column: NIHMS1703002-supplement-Supplementary_Tables.xlsx-Table_S5-Unnamed_141
Caption: clinically and histopathologically unremarkable donors of both sexes across fetal development (Fig. 1b and **Supplementary Tables 1**)
Genes (12): PSMB7, ERCC5, PDP1, NRG1, PPFIA3, EDC4, BCL2L13, NCAPH2, RPSA2, JADE1, MASTL, CENPT

Column: NIHMS1703002-supplement-Supplementary_Tables.xlsx-Table_S5-Unnamed_142
Caption: clinically and histopathologically unremarkable donors of both sexes across fetal development (Fig. 1b and **Supplementary Tables 1**)
Genes (11): CPNE8, NFE2L3, PCDHAC2, SMYD5, PCNX2, MORF4L2, COPG1, CENPK, TBCE, PTGR1, GPR137B

Column: NIHMS1703002-supplement-Supplementary_Tables.xlsx-Table_S5-Unnamed_143
Caption: clinically and histopathologically unremarkable donors of both sexes across fetal development (Fig. 1b and **Supplementary Tables 1**)
Genes (11): LAMP1, KPNA2, CWF19L2, KCNH8, NDFIP1, YWHAQ, AFF2, PDZRN3, PCSK5, EMSY, AMFR

Column: NIHMS1703002-supplement-Supplementary_Tables.xlsx-Table_S5-Unnamed_144
Caption: clinically and histopathologically unremarkable donors of both sexes across fetal development (Fig. 1b and **Supplementary Tables 1**)
Genes (11): ZNF117, NCAPD3, TAP1, TLE1, GNAQ, SAP18, OSBPL3, MADD, COX7A2, DHX38, SAMM50

Column: NIHMS1703002-supplement-Supplementary_Tables.xlsx-Table_S5-Unnamed_145
Caption: clinically and histopathologically unremarkable donors of both sexes across fetal development (Fig. 1b and **Supplementary Tables 1**)
Genes (10): LPCAT1, DEPDC1B, FLNC, ZSWIM8, WDR6, SCAMP1, CTNNBL1, NNAT, HADHB, ELP1

Column: NIHMS1703002-supplement-Supplementary_Tables.xlsx-Table_S5-Unnamed_146
Caption: clinically and histopathologically unremarkable donors of both sexes across fetal development (Fig. 1b and **Supplementary Tables 1**)
Genes (10): CHD4, R3HCC1, SEC11A, KCNA5, HECW1, AHCY, DDX39B, ANKRD20A1, ZNF221, THOP1

Column: NIHMS1703002-supplement-Supplementary_Tables.xlsx-Table_S5-Unnamed_147
Caption: clinically and histopathologically unremarkable donors of both sexes across fetal development (Fig. 1b and **Supplementary Tables 1**)
Genes (10): DDAH1, ANKIB1, U2SURP, PTTG1, EIPR1, UCN3, HLA-A, PPT1, IGSF21, ITPA

Column: NIHMS1703002-supplement-Supplementary_Tables.xlsx-Table_S5-Unnamed_148
Caption: clinically and histopathologically unremarkable donors of both sexes across fetal development (Fig. 1b and **Supplementary Tables 1**)
Genes (9): SUMO1, UBLCP1, PLPPR3, PROSER1, B2M, KNSTRN, MYO10, ZNF821, HSPA12A

Column: NIHMS1703002-supplement-Supplementary_Tables.xlsx-Table_S5-Unnamed_149
Caption: clinically and histopathologically unremarkable donors of both sexes across fetal development (Fig. 1b and **Supplementary Tables 1**)
Genes (10): NR2F1, MBTPS2, CCDC106, BIN1, TULP4, UBE2B, GMNN, VPS35, RAB3GAP1, EPHB4

Column: NIHMS1703002-supplement-Supplementary_Tables.xlsx-Table_S5-Unnamed_150
Caption: clinically and histopathologically unremarkable donors of both sexes across fetal development (Fig. 1b and **Supplementary Tables 1**)
Genes (10): CHST15, CKAP5, POLR3H, SLC16A4, PLK2, EIF2B1, ARHGEF12, LSM14B, DYNC1LI1, NUP160

Column: NIHMS1703002-supplement-Supplementary_Tables.xlsx-Table_S5-Unnamed_151
Caption: clinically and histopathologically unremarkable donors of both sexes across fetal development (Fig. 1b and **Supplementary Tables 1**)
Genes (10): MEF2C, MED13, MTA2, XIAP, AARS1, PLBD2, JPH3, TAGLN, SKIC3, DLGAP4

Column: NIHMS1703002-supplement-Supplementary_Tables.xlsx-Table_S5-Unnamed_152
Caption: clinically and histopathologically unremarkable donors of both sexes across fetal development (Fig. 1b and **Supplementary Tables 1**)
Genes (10): C9orf72, MFAP1, EXOC6B, NPIPA3, PCNA, ALDH9A1, PCIF1, MARK3, HSDL1, NT5C3B

Column: NIHMS1703002-supplement-Supplementary_Tables.xlsx-Table_S5-Unnamed_153
Caption: clinically and histopathologically unremarkable donors of both sexes across fetal development (Fig. 1b and **Supplementary Tables 1**)
Genes (10): ASMTL, ZNF85, PLXNA4, RGS9, PIBF1, INPP5A, NPIPA2, WASF2, SGSM2, CENPV

Column: NIHMS1703002-supplement-Supplementary_Tables.xlsx-Table_S5-Unnamed_154
Caption: clinically and histopathologically unremarkable donors of both sexes across fetal development (Fig. 1b and **Supplementary Tables 1**)
Genes (10): NCOA2, TAF9, DDX6, NBPF20, SLC17A6, ALS2, MAST1, SLC38A2, ST8SIA2, ACIN1

Column: NIHMS1703002-supplement-Supplementary_Tables.xlsx-Table_S5-Unnamed_155
Caption: clinically and histopathologically unremarkable donors of both sexes across fetal development (Fig. 1b and **Supplementary Tables 1**)
Genes (9): MMAB, BUB3, EEF1B2, GFPT2, MICAL3, UBC, CYP46A1, SMARCB1, NARF

Column: NIHMS1703002-supplement-Supplementary_Tables.xlsx-Table_S5-Unnamed_156
Caption: clinically and histopathologically unremarkable donors of both sexes across fetal development (Fig. 1b and **Supplementary Tables 1**)
Genes (9): CNIH2, CITED2, WDR13, MCM3AP, ADAM10, CLGN, TERF2, COG6, GRIK2

Column: NIHMS1703002-supplement-Supplementary_Tables.xlsx-Table_S5-Unnamed_157
Caption: clinically and histopathologically unremarkable donors of both sexes across fetal development (Fig. 1b and **Supplementary Tables 1**)
Genes (8): SLC35F1, POR, PPP1CC, AXIN1, ZNF808, PDHA1, NCAPG, SYN3

Column: NIHMS1703002-supplement-Supplementary_Tables.xlsx-Table_S5-Unnamed_158
Caption: clinically and histopathologically unremarkable donors of both sexes across fetal development (Fig. 1b and **Supplementary Tables 1**)
Genes (9): PIAS4, DCAF15, SH3BP5, P4HB, CAP2, CERKL, SEMA3A, TUBG2, BTBD8

Column: NIHMS1703002-supplement-Supplementary_Tables.xlsx-Table_S5-Unnamed_159
Caption: clinically and histopathologically unremarkable donors of both sexes across fetal development (Fig. 1b and **Supplementary Tables 1**)
Genes (9): APEH, MAB21L1, SNRPB, NAA10, LGALS3BP, PGM2, OFD1, CACNA2D2, RIMKLB

Column: NIHMS1703002-supplement-Supplementary_Tables.xlsx-Table_S5-Unnamed_160
Caption: clinically and histopathologically unremarkable donors of both sexes across fetal development (Fig. 1b and **Supplementary Tables 1**)
Genes (9): TSC22D1, NAV3, NAT10, TSPAN14, ADGRB2, BRSK1, LDB1, SUN2, FBXL3

Column: NIHMS1703002-supplement-Supplementary_Tables.xlsx-Table_S5-Unnamed_161
Caption: clinically and histopathologically unremarkable donors of both sexes across fetal development (Fig. 1b and **Supplementary Tables 1**)
Genes (9): LRRC37B, CRY1, SCAF8, NPIPA1, SORCS3, BTBD1, PBK, LAS1L, NDUFB3

Column: NIHMS1703002-supplement-Supplementary_Tables.xlsx-Table_S5-Unnamed_162
Caption: clinically and histopathologically unremarkable donors of both sexes across fetal development (Fig. 1b and **Supplementary Tables 1**)
Genes (9): RBM28, TES, TRRAP, MSI2, KPNB1, TBCD, SCN9A, POLD1, SDC3

Column: NIHMS1703002-supplement-Supplementary_Tables.xlsx-Table_S5-Unnamed_163
Caption: clinically and histopathologically unremarkable donors of both sexes across fetal development (Fig. 1b and **Supplementary Tables 1**)
Genes (9): RFC4, CACNA1B, SHF, WDR59, PMS2, NBPF9, UBR1, RAB11FIP4, TMEM184C

Column: NIHMS1703002-supplement-Supplementary_Tables.xlsx-Table_S5-Unnamed_164
Caption: clinically and histopathologically unremarkable donors of both sexes across fetal development (Fig. 1b and **Supplementary Tables 1**)
Genes (9): MAP3K12, SOD2, RAPH1, NDC80, TRAF7, MYB, PLPP2, NBPF12, SF3B2

Column: NIHMS1703002-supplement-Supplementary_Tables.xlsx-Table_S5-Unnamed_165
Caption: clinically and histopathologically unremarkable donors of both sexes across fetal development (Fig. 1b and **Supplementary Tables 1**)
Genes (8): PRKCZ, MAP2K6, CDK2, SELENOW, INTS12, SNU13, UBXN7, DCTPP1

Column: NIHMS1703002-supplement-Supplementary_Tables.xlsx-Table_S5-Unnamed_166
Caption: clinically and histopathologically unremarkable donors of both sexes across fetal development (Fig. 1b and **Supplementary Tables 1**)
Genes (8): SINHCAF, AUTS2, CD276, NECAB3, NOMO3, LMBR1, PEX10, RUNDC3A

Column: NIHMS1703002-supplement-Supplementary_Tables.xlsx-Table_S5-Unnamed_167
Caption: clinically and histopathologically unremarkable donors of both sexes across fetal development (Fig. 1b and **Supplementary Tables 1**)
Genes (9): SNRPA1, NDUFB9, HNRNPU, NPIPA7, B3GLCT, WFDC2, PPP1R18, KIF1A, TBC1D1

Column: NIHMS1703002-supplement-Supplementary_Tables.xlsx-Table_S5-Unnamed_168
Caption: clinically and histopathologically unremarkable donors of both sexes across fetal development (Fig. 1b and **Supplementary Tables 1**)
Genes (9): KIF2A, PTMA, ARF4, GTF3C4, PBX3, UNC50, LRRC7, NPIPA8, EBF2

Column: NIHMS1703002-supplement-Supplementary_Tables.xlsx-Table_S5-Unnamed_169
Caption: clinically and histopathologically unremarkable donors of both sexes across fetal development (Fig. 1b and **Supplementary Tables 1**)
Genes (8): KNTC1, ADCY5, PPP1CA, GPR12, ANAPC5, ZNG1E, LANCL1, ZNF658

Column: NIHMS1703002-supplement-Supplementary_Tables.xlsx-Table_S5-Unnamed_170
Caption: clinically and histopathologically unremarkable donors of both sexes across fetal development (Fig. 1b and **Supplementary Tables 1**)
Genes (9): ATRN, ASTN1, FLOT2, NTRK1, GPAA1, ACAT2, CRTC3, CCDC77, ARMH4
